Source: Rummagene, which extracts columns of genes from supplementary tables. Genes are given as human symbols even where the study used another organism, and not in the table's order.

Genes (29): ALDH1A3 BCAR3 CTSD CUTA DCTPP1 EPDR1 GATD3 HADH KPNA2 LDHA LTA4H NENF NUDT1 OTUB1 PEBP1 PLD3 PRDX3 PSMB5 PSME1 PTGR3 RPS3 RPS6KA1 RPS6KA3 SCPEP1 TUBB2B TUBB3 TUBB4B TUBB6 TXNRD1
Column: ja505517t_si_002.xlsx-Soluble_Targets-Protein_Symbol
Caption: ja505517t_si_002.xlsx

Genes (29): ABHD12 ATP13A1 CAV1 CLPTM1 CPT1A DHCR24 EPHX1 FADS2 ICMT MBOAT7 NPC1 POR PTGES2 SCARB2 SLC16A3 SLC35F2 SPTLC1 TBXAS1 TECR TIMM17A TIMM17B TMEM126A TMPPE TMX4 TOMM22 VAT1 VDAC1 VDAC2 ZMPSTE24
Column: ja505517t_si_002.xlsx-Membrane_targets_of_3_26_Vs_3-Protein_Symbol
Caption: ja505517t_si_002.xlsx

Genes (24): ALDH1A3 BCAR3 CTSD CUTA DCTPP1 EPDR1 GATD3 HADH KPNA2 LDHA LTA4H NENF NUDT1 OTUB1 PEBP1 PLD3 PRDX3 PSME1 RPS3 RPS6KA1 RPS6KA3 SCPEP1 TUBB TXNRD1
Column: ja505517t.nxml--protein_name
Caption: (kinases, peptidases, metabolic enzymes), adaptor proteins, scaffolding proteins, and proteins of uncharacterized function (Table **1**)  Probe Targets, Defined as Proteins That Showed 3-fold or Greater Enrichment in Quantitative Proteomic Comparisons of Test Probes versus Probe 3aALDH1A3BCAR3C21orf33CTSDCUTADCTPP1EPDR1HADHKPNA2LDHALTA4HNENFNUDT1OTUB1PEBP1PLD3PRDX3PSME1RPS3RPS6KA1RPS6KA3SCPEP1TUBBbTXNRD1

Paper: PMC4120992
